Paper: PMC13568580
Gene lists read by software from the paper's tables and supplementary files (Rummagene). Names were converted to human gene symbols, whatever the organism studied; row order is not kept.

Column: KMCO_A_2685984_SM7670.docx-0-variable
Genes (42): ADI1, ATAD2, BZW2, CDK4, CKS1B, CLGN, CPB2, DCAF13, DENR, DUSP9, ECHS1, ECI1, FBL, IGF2BP3, IMPDH2, IPO5, KNG1, MLEC, MLXIPL, NUP37, PAFAH1B3, PAH, PFDN4, PLCB1, PLOD2, PON1, POP7, PPP1R14B, PRAME, RCN2, RGN, SERPINF2, SLC38A3, SLC38A4, SLC39A7, SNRPA1, SNRPD1, SNRPF, STC2, TRIB3, TTR, VTN
